Gene lists read by software from the paper's tables and supplementary files (Rummagene). Names were converted to human gene symbols, whatever the organism studied; row order is not kept.

Genes (6): CD19 CD22 CD33 ERBB2 MET TNFRSF8
Column: 41698_2025_Article_1131.nxml-Table_1-Target

Paper: PMC12618892
